Gene lists read by software from the paper's tables and supplementary files (Rummagene). Names were converted to human gene symbols, whatever the organism studied; row order is not kept.

Genes (25): AKT1, NFIA, MMP2, ZNF609, PTEN, MMP9, METTL14, TFE3, CCND1, BCL2, ARL4A, GAPDH, ELAVL2, UBE2G1, CCNB1, BIRC5, ALKBH5, APBB2, PARP1, CPEB4, FTO, SOX11, METTL3, WTAP, TET3
Column: 13045_2021_1059_MOESM1_ESM.docx-0-Target_gene
Caption: by qRT-PCR, and the data were acquired with ChamQ SYBR qPCR Master Mix (Vazyme). **1**  Additional file 1. Supplementary Materials and Primers

Paper: PMC7980631
